Paper: PMC8000244
Source: Rummagene, which extracts columns of genes from supplementary tables. Genes are given as human symbols even where the study used another organism, and not in the table's order.

Column: genes-12-00372.nxml--Protein
Caption: (UQCRQ, ALDH1A3, EGLN1, and IGF1 overexpressed, while FUT9, IDI2, PDHX, and CCL18 underexpressed) [92]. **Table 5**  Implications of EOBC-deregulated stromal genes in breast cancerUQCRQALDH1A3EGLN1IGF1FUT9PDHXCCL18
Genes (9): TNFSF11, ESR1, EIF4E, BCL2L1, TFF1, RAF1, PARP1, RPS6KA1, STAT5A
